Gene lists read by software from the paper's tables and supplementary files (Rummagene). Names were converted to human gene symbols, whatever the organism studied; row order is not kept.

Genes (26): ABCC5, ADGRG1, AGR2, BLNK, CCN5, DDR1, ERBB2, GREB1, HSPB8, INHBB, KCNK6, KRT15, LRP2, MAOB, MKI67, MUC1, MYBL1, NHERF1, PDZK1, PGR, RAB37, RASGRP1, RFTN1, SLC2A1, SNX24, STC1
Column: elife-15828-supp3.docx-0-Gene
Caption: in cell plot using JMP8 software (SAS). Real-time PCR primer sequences are listed in **Supplementary file 3A**  Primer sequences.(A) Transcriptional Real-time PCR Oligonucleotide Sequence (B) ER-ChIP Real-time PCR Oligonucleotide Sequence

Paper: PMC4961458
